Paper: PMC8546146
Gene lists read by software from the paper's tables and supplementary files (Rummagene). Names were converted to human gene symbols, whatever the organism studied; row order is not kept.

Column: 41467_2021_26424_MOESM10_ESM.xlsx-Figure_3I-L-Unnamed_1
Genes (9): CCL2, CCL5, CSF1, CXCL1, CXCL2, CXCL5, IL10, IL1A, IL6

Column: 41467_2021_26424_MOESM10_ESM.xlsx-Figure_5-gene_7
Genes (8): C22orf42, DOCK8, HMMR, KMT2D, MMP27, SERPIND1, SHCBP1L, UNC5A

Column: 41467_2021_26424_MOESM10_ESM.xlsx-Figure_5-gene_8
Genes (8): AQP2, DACH2, HIRA, LRRN4, MUC16, RALGAPB, TRPM2, WDR6

Column: 41467_2021_26424_MOESM7_ESM.xlsx-Tabelle1-gene
Caption: All recurrently mutated genes in the healthy control cohort were summarized in Supplemental Data **4**  Supplemental Data4
Genes (314): AARS2, ABCA4, ABCC4, ABI2, ACE, ACP4, ADAMTS1, ADAMTS14, ADAMTS8, ADCY4, ADGRG1, AFF3, AIPL1, ALMS1, ANK2, ANKRD13A, APBB1IP, ARHGAP25, ARHGAP33, ASAP2, ASNS, ASXL2, ATAD5, ATF2, ATP10A, ATP13A5, ATP1A2, ATP1A3, ATP8B3, ATP9B, ATXN1L, AUTS2, AXIN2, B3GALT5, B4GALNT3, B4GALT2, BAG1, BLTP2, C2CD3, C2CD4D, CACNA1B, CACNA1D, CACNA1G, CAD, CALCR, CAND2, CAPN14, CAPN6, CAPZA2, CARMIL3, CASKIN1, CCDC39, CCDC73, CD93, CDS1, CELSR1, CFTR, CHD1, CHD2, CHD5, CLIP1, CMYA5, COL27A1, CPAP, CSMD3, CTBP2, CTCF, CTRL, CUBN, DAO, DAPK1, DCC, DCTN1, DDX59, DEFB136, DENND4B, DES, DHX37, DIAPH1, DIS3L2, DLC1, DMD, DMGDH, DMXL1, DNAAF4, DNAH3, DNAI1, DNAI3, DNAJC3, DOCK3, DOCK5, DSCAML1, DST, EML6, ENDOG, EPPK1, ERN1, EVC2, F2, F8, FAM110C, FAM186A, FAM47C, FANCA, FBXO10, FBXO24, FBXO38, FCGBP, FER1L5, FGD1, FHL5, FMN2, FOXN4, FREM2, FRMD6, GAL3ST4, GDPD2, GLP2R, GLRA2, GPR135, GRIN3B, GRM1, GSTT1, H2BC11, HDAC1, HERC2, HEXD, HSPG2, IFFO2, IGSF5, IL17RA, IL4I1, ILDR2, IQCN, IRX2, IRX4, KCNT1, KDM3A, KDM5B, KRTAP1-3, L1CAM, LCP2, LILRB1, LILRB2, LOXHD1, LRCH4, LRFN5, LRIG3, LRP1, LRRC43, MAGEL2, MAP1A, MARCHF8, MAST4, MATN4, MC2R, MEGF8, MEPCE, MEX3D, MICAL3, MOCOS, MRPS7, MUC16, MUC2, MUC5B, MUC6, MXRA8, MYCBP2, MYH4, MYH9, MYO1A, MYOM1, NAV3, NBEA, NEURL4, NFATC4, NFE2, NLRC5, NLRP4, NOBOX, NOL4, NPAS1, OR2A5, OR2T6, OR4A16, OR4C12, OR51B4, OR5H2, OR6A2, OR8J3, OSBP2, OVGP1, PAQR8, PARP4, PCLO, PDILT, PELI1, PEX14, PHF2, PHRF1, PIK3CD, PKHD1, PKHD1L1, PLD1, PLEKHG4B, PLEKHH1, PLXNA3, PNMA8B, POLR1G, PPFIA1, PPP1R3C, PPP1R3F, PPP2R2B, PRSS1, PRSS48, PTP4A1, PTPDC1, PTPN21, PTPN7, PTPRZ1, RERE, RFX4, RGS12, RIMS3, RNF40, ROR2, RUBCN, RYR2, RYR3, SACK1H, SALL1, SAMD4A, SCRIB, SEMA4B, SETD1B, SEZ6L2, SH3RF1, SHANK3, SIGLEC1, SIPA1L1, SIRT1, SLC20A1, SLC24A4, SLC26A5, SLC26A6, SLC27A3, SLC41A1, SLC45A4, SLC4A2, SLC6A3, SLC6A5, SLIT2, SMAD7, SMG1, SNAI1, SOX6, SPIN4, SPTBN1, SPTBN2, SRCAP, SRL, SSH2, SSTR2, ST8SIA6, SYNE1, SYNE2, TAF6, TARS3, TCP11L1, TG, THBS1, THEMIS, THG1L, TMEM131L, TMEM158, TNRC18, TRDMT1, TRIM71, TRIP11, TRPV6, TRRAP, TSPOAP1, TSPYL2, TTN, UBR5, UBXN7, UFSP2, USHBP1, USP36, USP54, VAV1, VGLL1, VGLL4, VPS13C, WDFY4, WDR81, WDR87, WNT7A, XDH, XIRP1, XIRP2, YLPM1, ZBTB1, ZBTB40, ZFHX4, ZFP36L2, ZFYVE26, ZIK1, ZNF398, ZNF48, ZNF516, ZNF592, ZNF775, ZNF804A

Column: 41467_2021_26424_MOESM6_ESM.xlsx-Tabelle1-gene
Caption: produced a predominantly low-level mutational spectrum with a median variant allele frequency (VAF) of 5.**3**  Supplemental Data3
Genes (378): AAK1, ABCA13, ABCA7, ABCC2, ADAM30, ADAM8, ADAMTS13, ADGRB1, ADGRG4, ADGRV1, AFDN, AFG2B, AGAP2, AGL, AGRN, AHNAK, AHNAK2, AKAP10, AKAP3, AKAP9, ALK, ALMS1, ALPK1, ANK2, ANK3, ANKK1, ANKRD11, APAF1, APC2, AR, ARG1, ARHGAP31, ARHGAP36, ARHGEF12, ARNT2, ARVCF, ASB15, ASXL1, ATG9A, ATN1, ATP13A5, ATP4A, ATP8B1, ATRN, ATRX, AXL, BACH2, BDP1, BEND2, BICRA, BLTP2, BNIP5, BPTF, BRDT, BRWD3, CACNA1B, CACNA1F, CACNA1S, CAD, CARD10, CARHSP1, CASKIN1, CBLB, CCDC141, CDH2, CDH7, CDH8, CDH9, CDON, CENPE, CEP192, CERK, CHD7, CHD8, CHEK1, CHRM4, CLCN7, CLEC6A, CNOT1, COG3, COG7, COL4A2, COL6A3, CPLANE1, CPT1C, CRACR2A, CRYBG3, CSMD1, CSMD2, CSMD3, CUX2, CYLD, DCHS2, DDR2, DEPDC1, DIP2A, DISP1, DLG2, DLGAP2, DLGAP4, DNA2, DNAH11, DNAH14, DNAH17, DNAH2, DNAH5, DNAH7, DNAH8, DNAH9, DNHD1, DNMT1, DNMT3A, DRP2, DSC3, DSCAM, DYNC1H1, ECM1, ECPAS, ELAVL1, EMILIN1, EML6, ENO3, EP300, EPAS1, EPPK1, ERCC6L, ESPNL, ESR1, EVC2, EYS, FAM120C, FAM161B, FAT1, FAT2, FAT4, FBF1, FBN1, FBXO10, FBXO21, FER1L6, FHOD3, FLNB, FLVCR2, FREM1, FREM2, FRYL, GALNT10, GALNTL6, GALR3, GBA2, GLI2, GNPAT, GOLGA2, GPA33, GPI, GPRIN1, GRIK5, GUCY2F, HAS1, HCFC1, HDAC9, HELZ, HERC2, HHAT, HMCN1, HSPG2, HTRA2, HUWE1, ICAM5, IGDCC4, IGFN1, IGSF10, IRS2, ITIH2, KCNMA1, KCNT1, KDM2B, KIAA1549, KIAA1614, KIF26A, KIF26B, KLF17, LAMA1, LAMA5, LCT, LMNA, LOXL4, LRBA, LRIG3, LRP1, LRP1B, LRP2, LRRC7, LYST, MACF1, MAGEL2, MANBA, MAP4K4, MAST2, MCM3, MDN1, MED14, MEGF6, MGA, MICAL2, MPDZ, MRTFA, MTOR, MUC16, MUC2, MUC5B, MUC6, MVP, MXRA5, MYCBP2, MYH11, MYH14, MYH15, MYO10, MYO15A, MYO16, MYO18B, MYO19, MYO3B, MYO9B, MYPN, NBAS, NCAN, NCOA6, NCOR1, NEB, NEBL, NF1, NHSL2, NLRP4, NOTCH1, NPHP4, NPR1, NPTX1, NRK, NRXN2, NUP210, OBSCN, OBSL1, OR2T6, OSBPL5, OSBPL6, PAPPA2, PARD6G, PASK, PCDH12, PCDH19, PCDH8, PCDHA6, PCNT, PDZD2, PGR, PIWIL4, PKD1, PKD1L1, PKDREJ, PKHD1, PKHD1L1, PLB1, PLEKHA4, PLEKHA5, PLEKHH1, PNLIP, PNPLA6, PPFIA2, PPFIBP2, PTK7, PTPRS, PUM1, PWWP2B, PXDNL, QTRT1, RALGAPB, RAPH1, RAX2, RBM44, RELN, RIC1, RNF213, ROBO2, RP1, RP1L1, RPS4X, RYR1, RYR2, RYR3, SACS, SCAP, SCN10A, SCN11A, SCN4A, SCRIB, SEC31A, SEC31B, SEMA5A, SEMA5B, SETBP1, SETD1A, SH3PXD2A, SHISA2, SIPA1L3, SKI, SLC10A2, SLC22A5, SLC4A5, SLC6A5, SLITRK2, SLITRK3, SLITRK4, SLK, SON, SORCS3, SOS2, SP3, SPG11, SPIRE2, SPTBN4, SRRM2, SSX2IP, STAB2, STOX1, SUSD3, SVEP1, SYNE1, SYNE2, SYNPO2L, TAF4B, TIAM2, TNC, TNK1, TNRC18, TRANK1, TREML4, TRIM62, TRIP12, TROAP, TRPS1, TRRAP, TSC22D1, TSSK6, TTC16, TTN, UBR1, USH1C, USH2A, USP42, USP51, USP9X, VPS13A, VPS13B, WDFY3, WDR11, WDR17, WDR62, WDR81, XIRP2, ZBTB4, ZDBF2, ZFC3H1, ZFHX4, ZFTA, ZFX, ZMYM3, ZNF236, ZNF335, ZNF469, ZNF579, ZNF598, ZNF711, ZNF804A, ZPBP2, ZSWIM5, ZZEF1

Column: 41467_2021_Article_26424.nxml--Ensemble_ID; 41467_2021_Article_26424.nxml--Gene_symbol
Caption: MSCs possibly had altered differentiation dynamics. Upon in vitro osteogenic differentiation of n = **2**  RNA seq. gene-expression data from MDS MSCsRPS4XCOL6A3COL4A2TNCFLNBZFXHTRA2LAMA5OBSCNTTNRANKLRP2MUC16RAX2
Genes (14): COL4A2, COL6A3, FLNB, HTRA2, LAMA5, LRP2, MUC16, OBSCN, RAX2, RPS4X, TNC, TNFRSF11A, TTN, ZFX

Column: 41467_2021_26424_MOESM8_ESM.xlsx-Tabelle1-gene
Caption: 120 mutations in n = 117 genes in n = 12 samples (Supplemental Data **5**)  Supplemental Data5
Genes (97): A2M, ACSL5, ADK, AHDC1, AOAH, AQP2, BRD10, C21orf91, C22orf42, C8A, CCDC47, CDH7, CLEC2B, CLEC4F, COL27A1, COL6A3, DACH2, DGCR6, DISP1, DOCK8, ELMOD1, ETAA1, FAM117B, FAM78A, FBRSL1, FCRL5, FLVCR2, FN1, G6PC1, GABBR2, GABRA4, GBP5, GIPC1, GLRA2, HERC1, HMMR, INVS, IQCB1, JAG1, KCNJ4, KIF13A, KLHDC8A, KMT2D, LDLR, LGR6, LRRC40, LRRN4, LZTFL1, MATCAP2, MMP27, MOGAT2, MTARC1, MUC16, MYH10, NDUFA11, OR52E2, OTOF, PCDHA11, PLCH2, PROSER1, PRR14L, PTCHD4, PTCRA, RAD23A, RALGAPB, REPS2, RIN3, RPUSD2, RTCA, RTF1, RYR2, SCN11A, SECISBP2L, SERPIND1, SH3BP2, SHCBP1L, SLC12A5, SUCO, TAFA1, TKTL1, TMEM237, TMEM92, TNFRSF11A, TRPM2, TTN, TTYH3, UNC5A, UNC79, VPS13B, WDR6, ZBTB39, ZDBF2, ZFX, ZNF112, ZNF334, ZNF462, ZNF853
